Paper: PMC7796057
Source: Rummagene, which extracts columns of genes from supplementary tables. Genes are given as human symbols even where the study used another organism, and not in the table's order.

Column: ijms-22-00395.nxml--Unnamed_0
Caption: sections to characterize the in-situ expression of the main inflammation markers as reported in **Table 5**  Immunohistochemical antibodies for characterization of inflammation and mineralization markers expressionCD3CD68CD86CD163CD44CD53CD57CD197IL2IL6IL10IL17IL23TGF-β
Genes (10): B3GAT1, CCR7, CD163, CD44, CD53, CD86, IL10, IL17A, IL2, IL6

Column: ijms-22-00395.nxml--Antibody
Genes (11): B3GAT1, CCR7, CD163, CD44, CD53, CD68, CD86, IL10, IL17A, IL2, IL6
